Paper: PMC8544272
Gene lists read by software from the paper's tables and supplementary files (Rummagene). Names were converted to human gene symbols, whatever the organism studied; row order is not kept.

Column: ijgm-14-7065.nxml--Hub_Gene
Caption: For simplicity, the top term with the highest significance in each module was recorded (**Table 1**)  Functional Enrichment for the Seventeen Modules Identified in the Trauma DatasetGNB2SERPINB1MRPL57RPL8GUCY1B1MCL1BCL11BMIER1HMMRFLOT2AKAP13SRSF11SELENBP1ANAPC13IFI44LBASP1CEACAM6
Genes (17): GNB2, MIER1, SELENBP1, IFI44L, ANAPC13, HMMR, CEACAM6, SRSF11, AKAP13, BCL11B, MCL1, BASP1, MRPL57, RPL8, FLOT2, SERPINB1, GUCY1B1
